Source: Rummagene, which extracts columns of genes from supplementary tables. Genes are given as human symbols even where the study used another organism, and not in the table's order.

Genes (5): IMP3, RPS11, KIF11, CCNA2, CDK1
Column: mmc4.docx-3-Gene_ID

Paper: PMC13786220
